Gene lists read by software from the paper's tables and supplementary files (Rummagene). Names were converted to human gene symbols, whatever the organism studied; row order is not kept.

Genes (10): ANK2 CHD8 CUL3 DYRK1A GRIN2B KATNAL2 POGZ RIMS1 SCN2A TBR1
Column: v1.xml-Table_1-Gene_symbol

Paper: PMC4586254
